Paper: PMC7935233
Source: Rummagene, which extracts columns of genes from supplementary tables. Genes are given as human symbols even where the study used another organism, and not in the table's order.

Column: pone.0246828.s003.docx-0-1
Caption: S1 Table in **S2 File**  (DOCX)  Click here for additional data file
Genes (26): ADORA2A, ADRA1A, ADRA1B, DBH, DRD2, DRD3, ESR1, ESR2, HTR1B, HTR1E, HTR1F, HTR2A, HTR2B, HTR2C, HTR3A, HTR3D, HTR4, HTR7, MAOB, NOS1, NR3C1, OXT, OXTR, PDE5A, PRL, PRLR
